Paper: PMC10292148
Gene lists read by software from the paper's tables and supplementary files (Rummagene). Names were converted to human gene symbols, whatever the organism studied; row order is not kept.

Column: WJG-29-3302.pdf-2-Unnamed_0
Genes (40): PMS1, PDGFRA, HRAS, EGFR, BLM, PTEN, SDHC, APC, MUTYH, PTCH1, ERBB2, BRCA1, MET, STK11, POLE, SDHB, CYP2D6, UGT1A1, GALNT12, ATM, MLH1, MSH2, BRCA2, BRAF, CDH1, GREM1, PMS2, SDHD, CHEK2, KIT, SMAD4, EPCAM, MSH6, PIK3CA, DPYD, KRAS, NRAS, AKT1, TP53, POLD1

Column: WJG-29-3302.pdf-3-Unnamed_0
Genes (15): APC, POLE, MLH1, GALNT12, PMS1, AKT1, POLD1, BLM, KIT, BRCA2, ATM, CDH1, CHEK2, SMAD4, SDHC
